Paper: PMC8256356
Source: Rummagene, which extracts columns of genes from supplementary tables. Genes are given as human symbols even where the study used another organism, and not in the table's order.

Column: JCMM-25-6174.nxml--DEGs
Caption: patient and non‐smoker control samples and DEGs between smoker and non‐smoker control samples via GEO**2**  All 30 commonly DEGs in COPD and smoker samples from GEO datasets(Smoker & control)CIB4GUCY1A2HS2ST1RGREIF1AYPCDH15HOTTIPFARSBWTAPGUSBP4CENPNITPR1GJC1XISTNOTCH3ZFYFBN1UTYTXLNGYGPM6APLA2G2ALINC00491MIR670HGSLC24A3SEMA3AMIR675///H19LOC100288911SPANXA2///SPANXC///SPANXA1LOC100505902///LOC285389LINC01568
Genes (19): CENPN, CIB4, EIF1AY, FARSB, FBN1, GJC1, GPM6A, GUCY1A2, HS2ST1, ITPR1, NOTCH3, PCDH15, PLA2G2A, RGR, SEMA3A, SLC24A3, UTY, WTAP, ZFY
